Paper: PMC6015898
Source: Rummagene, which extracts columns of genes from supplementary tables. Genes are given as human symbols even where the study used another organism, and not in the table's order.

Column: table_11.doc-0-GeneID
Caption: Click here for additional data file
Genes (22): ARSG, B3GALNT2, BCL3, CLYBL, FHL1, FOLR2, GALNT6, GNLY, JHY, KLC1, KPTN, LILRB2, MAP1LC3A, NME6, PACRGL, RABEP1, RHOH, RPS9, SLC11A1, THUMPD2, WARS1, ZNF821

Column: table_5.doc-0-Gene_ID
Caption: Click here for additional data file
Genes (346): ABCC6, ABTB3, ADA, ADGRG5, ADRB3, AFAP1L2, AGMAT, ALDOC, ANKRD22, ANXA6, APBA2, APBB1, APOBEC3D, ASF1B, ATP13A2, ATP1A3, ATP8B2, AURKB, BBS12, BCL9L, BCOR, BICDL1, BIRC5, BLM, BNIP3, C12orf75, C4B, C4BPA, CA11, CALHM6, CARD11, CARMIL2, CBX5, CCDC102A, CCDC134, CCDC88C, CCL13, CCL25, CCL5, CCNA2, CCNB2, CCND2, CCNF, CD2, CD200, CD209, CD247, CD3D, CD3E, CD3G, CD40LG, CD6, CD7, CD70, CD8A, CD96, CDC20, CDC45, CDCA3, CDCA5, CDCA8, CDK6, CDKN1A, CDKN3, CDT1, CEND1, CENPA, CENPM, CEP55, CLEC10A, CLEC4G, CLIC3, CLIC5, CLSTN1, CLSTN3, COL6A3, COLQ, CTLA4, CXCL12, CXCL9, CXCR3, DENND6B, DERL3, DLL1, DNPH1, DPF3, DPP4, DTX3, E2F1, EBI3, EGLN3, ELK3, EMC9, EMILIN1, ENPP2, EOMES, EPOP, ETS1, ETV5, ETV7, EVC, EVC2, F2R, FAM124A, FAM184A, FANCI, FASLG, FBXO2, FCER2, FCGR2B, FCRL6, FGF13, FGFBP2, FOXB1, FOXM1, FSD1, FUT8, FYN, GADD45G, GAMT, GAREM2, GAS6, GATA1, GATA2, GBP5, GDF11, GDPD1, GDPD5, GFI1, GGT5, GIMAP1, GIMAP6, GIMAP7, GIMAP8, GINS2, GLB1L3, GLCCI1, GNLY, GP5, GPR171, GRAP2, GYS1, GZMA, GZMB, GZMH, GZMM, HKDC1, HOPX, ICAM5, ID2, IDH2, IFNG, IGSF9B, IL12RB2, IL13, IL18BP, IL21, IL21R, IL2RA, IL2RB, IL31RA, IL32, IRF4, ITGA9, ITK, ITM2A, ITPRIPL1, JAKMIP1, KCNE4, KCNK5, KCNN3, KIF18B, KIF22, KIF26A, KIF2A, KIF2C, KIF4A, KIF7, KIFC1, KIR2DL3, KIR2DL4, KIR2DS4, KIR3DL1, KLRC1, KLRC2, KLRD1, LAG3, LAX1, LBH, LCK, LRBA, LRFN3, LTA, MAD2L1, MAPK11, MCM2, MCM7, MKI67, MLC1, MLLT3, MRC2, MUCL1, MYBL2, MYC, MYL6B, MYO7A, MZB1, NAB2, NCALD, NCAM1, NCAPH, NELL2, NFATC1, NFATC2, NHLRC4, NKG7, NLRC3, NPDC1, NRN1, OLFML3, ORC1, ORMDL3, OTUD7B, OXCT1, P2RY14, P2RY8, PCBP4, PCLAF, PDCD1, PDGFA, PHF19, PIF1, PIK3R6, PIM1, PKMYT1, PLAAT4, PLCXD2, PLEKHF1, PLEKHO1, POPDC1, PPFIA4, PPP1R16B, PPP2R2B, PRDM1, PRF1, PRKCQ, PROB1, PRR5L, PTGIS, PTPN7, PYHIN1, RAB33A, RAB39B, RASAL3, RASGRF2, RCSD1, RECQL4, RGS10, RGS16, RGS9, RHEBL1, RHOH, RMI2, RRM2, S100B, SAMD1, SAPCD2, SARDH, SBK1, SDC3, SEPTIN1, SETBP1, SFTPA1, SFXN1, SH2D1A, SH2D2A, SHCBP1, SIGIRR, SIGLEC10, SIGLEC8, SIRPG, SIT1, SKA1, SLA2, SLAIN1, SLAMF1, SLAMF7, SLC16A11, SLC16A13, SLC25A22, SLC27A2, SLC2A1, SLC41A1, SLC43A1, SLCO4A1, SLFN13, SMARCD3, SMPD3, SPATA24, SPC24, SPC25, SPHK2, SPINDOC, SPOCK2, ST6GAL1, STAMBPL1, STAT4, SUSD3, SYNJ2, TBX21, TESPA1, TGFBR3, THEMIS, TICRR, TIFA, TIFAB, TMEM176B, TMEM204, TNFAIP8, TNFRSF17, TNFRSF18, TNFRSF4, TOGARAM2, TOX2, TPX2, TRAF2, TRAT1, TRPM2, TSPAN18, TTC16, TTC39C, TYMS, UBASH3A, UBE2C, UHRF1, VAMP5, WDR54, WDR76, XIRP1, ZAP70, ZBED2, ZBTB16, ZBTB32, ZNF395, ZNF48, ZNRF1

Column: table_5.doc-0-Gene_Name
Caption: Click here for additional data file
Genes (347): ABCC6, ABTB3, ADA, ADGRG5, ADRB3, AFAP1L2, AGMAT, ALDOC, ANKRD22, ANXA6, APBA2, APBB1, APOBEC3D, ASF1B, ATP13A2, ATP1A3, ATP8B2, AURKB, BBS12, BCL9L, BCOR, BICDL1, BIRC5, BLM, BNIP3, C12orf75, C4B, C4BPA, CA11, CALHM6, CARD11, CARMIL2, CBX5, CCDC102A, CCDC134, CCDC88C, CCL13, CCL25, CCL5, CCNA2, CCNB2, CCND2, CCNF, CD2, CD200, CD209, CD247, CD3D, CD3E, CD3G, CD40LG, CD6, CD7, CD70, CD8A, CD96, CDC20, CDC45, CDCA3, CDCA5, CDCA8, CDK6, CDKN1A, CDKN3, CDT1, CEND1, CENPA, CENPM, CEP55, CLEC10A, CLEC4G, CLIC3, CLIC5, CLSTN1, CLSTN3, COL6A3, COLQ, CTLA4, CXCL12, CXCL9, CXCR3, DENND6B, DERL3, DLL1, DNPH1, DPF3, DPP4, DTX3, E2F1, EBI3, EGLN3, ELK3, EMC9, EMILIN1, ENPP2, EOMES, EPOP, ETS1, ETV5, ETV7, EVC, EVC2, F2R, FAM124A, FAM184A, FANCI, FASLG, FBXO2, FCER2, FCGR2B, FCRL6, FGF13, FGFBP2, FOXB1, FOXM1, FSD1, FUT8, FYN, GADD45G, GAMT, GAREM2, GAS6, GATA1, GATA2, GBP5, GDF11, GDPD1, GDPD5, GFI1, GGT5, GIMAP1, GIMAP6, GIMAP7, GIMAP8, GINS2, GLB1L3, GLCCI1, GNLY, GP5, GPR171, GRAP2, GYS1, GZMA, GZMB, GZMH, GZMM, HKDC1, HOPX, ICAM5, ID2, IDH2, IFNG, IGSF9B, IL12RB2, IL13, IL18BP, IL21, IL21R, IL2RA, IL2RB, IL31RA, IL32, IRF4, ITGA9, ITK, ITM2A, ITPRIPL1, JAKMIP1, KCNE4, KCNK5, KCNN3, KIF18B, KIF22, KIF26A, KIF2A, KIF2C, KIF4A, KIF7, KIFC1, KIR2DL3, KIR2DL4, KIR2DS4, KIR3DL1, KLRC1, KLRC2, KLRD1, LAG3, LAX1, LBH, LCK, LRBA, LRFN3, LTA, MAD2L1, MAPK11, MCM2, MCM7, MKI67, MLC1, MLLT3, MRC2, MUCL1, MYBL2, MYC, MYL6B, MYO7A, MZB1, NAB2, NCALD, NCAM1, NCAPH, NCOR2, NELL2, NFATC1, NFATC2, NHLRC4, NKG7, NLRC3, NPDC1, NRN1, OLFML3, ORC1, ORMDL3, OTUD7B, OXCT1, P2RY14, P2RY8, PCBP4, PCLAF, PDCD1, PDGFA, PHF19, PIF1, PIK3R6, PIM1, PKMYT1, PLA2G2C, PLAAT4, PLCXD2, PLEKHF1, PLEKHO1, POPDC1, PPFIA4, PPP1R16B, PPP2R2B, PRDM1, PRF1, PRKCQ, PROB1, PRR5L, PTGIS, PTPN7, PYHIN1, RAB33A, RAB39B, RASAL3, RASGRF2, RCSD1, RECQL4, RGS10, RGS16, RGS9, RHEBL1, RHOH, RMI2, RRM2, S100B, SAMD1, SAPCD2, SARDH, SBK1, SDC3, SETBP1, SFTPA1, SFXN1, SH2D1A, SH2D2A, SHCBP1, SIGIRR, SIGLEC10, SIGLEC8, SIRPG, SIT1, SKA1, SLA2, SLAIN1, SLAMF1, SLAMF7, SLC16A11, SLC16A13, SLC25A22, SLC27A2, SLC2A1, SLC41A1, SLC43A1, SLCO4A1, SLFN13, SMARCD3, SMPD3, SPATA24, SPC24, SPC25, SPHK2, SPINDOC, SPOCK2, ST6GAL1, STAMBPL1, STAT4, SUSD3, SYNJ2, TBX21, TESPA1, TGFBR3, THEMIS, TICRR, TIFA, TIFAB, TMEM176B, TMEM204, TNFAIP8, TNFRSF17, TNFRSF18, TNFRSF4, TOGARAM2, TOX2, TPX2, TRAF2, TRAT1, TRPM2, TSPAN18, TTC16, TTC39C, TYMS, UBASH3A, UBE2C, UHRF1, VAMP5, WDR54, WDR76, XIRP1, ZAP70, ZBED2, ZBTB16, ZBTB32, ZNF395, ZNF48, ZNRF1
